Paper: PMC9082922
Source: Rummagene, which extracts columns of genes from supplementary tables. Genes are given as human symbols even where the study used another organism, and not in the table's order.

Column: 13062_2022_324_MOESM4_ESM.xlsx-Foglio1-Supplementary_table_6_ICGs_differentially_expressed_in_the_comparison_HM_vs_non-HM_and_HM-like_vs_non-HM_groups
Caption: performed using the multiple comparison of the three subgroups using Wald test (Additional file **4**)  Additional file 4. Supplementary Table 6. ICGs differentially expressed in the comparison HM vs non-HM and HM-like vs non-HM groups
Genes (40): ADORA2A, BTLA, BTN2A2, BTNL3, BTNL9, CD226, CD27, CD276, CD28, CD40, CD40LG, CD47, CD70, CD96, CEACAM1, HLA-A, HLA-B, HLA-DMA, HLA-DMB, HLA-DOA, HLA-DPA1, HLA-DPB1, HLA-DQA1, HLA-DQB1, HLA-DRA, HLA-DRB1, HLA-DRB5, HLA-G, IDO1, KIR2DL1, KIR2DL3, KIR2DL4, KIR3DL1, KIR3DL2, KIR3DL3, LAG3, PVR, SIRPA, TDO2, TIGIT

Column: 13062_2022_324_MOESM2_ESM.xlsx-yellow-Unnamed_0
Caption: We performed the WGCNA network-based methodology on the transcriptomic data of 5**2**  Additional file 2. Supplementary Table 3. This table reported the results of WGCNA analysis
Genes (47): ADGRE3, ADGRG3, AJAP1, AQP9, AVPR1A, BCAT1, BCL2A1, CCL3, CD163, CD300E, CEACAM4, CLEC4D, CLEC5A, CR1, CSF3R, CXCR1, CXCR2, FCAR, FCGR3B, FPR1, FPR2, GLT1D1, GPR84, HRH2, IHO1, IL18RAP, IL7R, IRAK3, KCNJ15, LINGO4, MEFV, MGAM, NAIP, PADI4, PGLYRP1, PROK2, RGS18, RNF175, S100A12, SGIP1, SLC11A1, SPOCD1, ST3GAL6, TLR2, TREM1, WNK3, ZEB2

Column: 13062_2022_324_MOESM2_ESM.xlsx-purple-Unnamed_0
Caption: We performed the WGCNA network-based methodology on the transcriptomic data of 5**2**  Additional file 2. Supplementary Table 3. This table reported the results of WGCNA analysis
Genes (46): APOL6, BTN2A2, BTN3A1, BTN3A2, BTN3A3, CMPK2, DDX60, DTX3L, ETV7, GBP4, HERC6, HLA-A, HLA-B, HLA-C, HLA-E, HLA-F, IFI44, IFI44L, IFIH1, IFIT2, IFIT3, IFIT5, IRF1, LAP3, MX1, OAS2, OAS3, PARP14, PARP9, PSMB10, PSMB8, PSMB9, RIGI, RNF213, SP100, SP110, STAT1, STAT2, TAP1, TAP2, TRAFD1, TRIM69, UBE2L6, USP18, WARS1, XAF1

Column: 13062_2022_324_MOESM2_ESM.xlsx-blue-Unnamed_0
Caption: We performed the WGCNA network-based methodology on the transcriptomic data of 5**2**  Additional file 2. Supplementary Table 3. This table reported the results of WGCNA analysis
Genes (56): AGPAT5, ASAH1, ATP6V1B2, BIN3, C8orf58, CCAR2, CCDC25, CDCA2, CHMP7, CLN8, CNOT7, DCTN6, ELP3, ENTPD4, ERI1, ERICH1, ESCO2, EXTL3, FBXO25, FHIP2B, GSR, GTF2E2, INTS10, INTS9, KCTD9, KIF13B, LEPROTL1, LONRF1, MAK16, MCPH1, MFHAS1, MTMR9, MTUS1, NEIL2, PBK, PCM1, POFUT3, POLR3D, PPP2CB, PPP2R2A, PSD3, R3HCC1, REEP4, SARAF, SH2D4A, SLC39A14, TNFRSF10A, TNFRSF10B, TNKS, TRIM35, TTI2, UBXN8, VPS37A, WRN, XPO7, ZNF395

Column: 13062_2022_324_MOESM2_ESM.xlsx-pink-Unnamed_0
Caption: We performed the WGCNA network-based methodology on the transcriptomic data of 5**2**  Additional file 2. Supplementary Table 3. This table reported the results of WGCNA analysis
Genes (42): APOBEC3A, CLCA2, CNFN, CYSRT1, FAT2, GJB6, GSDMC, IGFL1, IL36G, IL36RN, IVL, KLK13, KRT13, KRT14, KRT16, KRT17, KRT5, KRT6A, KRT6B, KRT6C, LY6D, LYPD3, NCCRP1, PGLYRP3, PRSS27, S100A7, S100A8, S100A9, SBSN, SERPINB2, SERPINB3, SERPINB4, SPRR1A, SPRR1B, SPRR2A, SPRR2D, SPRR2E, SPRR3, TGM1, TGM3, TMEM40, TP63

Column: 13062_2022_324_MOESM2_ESM.xlsx-brown-Unnamed_0
Caption: We performed the WGCNA network-based methodology on the transcriptomic data of 5**2**  Additional file 2. Supplementary Table 3. This table reported the results of WGCNA analysis
Genes (42): ANKRD55, ARRDC5, BANK1, BLK, BTLA, CCL19, CCR7, CD19, CD22, CD40LG, CD79A, CD79B, CLEC17A, CNR2, COL19A1, CR2, CXCR5, FCMR, FCRL1, FCRL2, FCRL3, FCRLA, FDCSP, IRAG2, ITK, LTF, MAL, MS4A1, NIBAN3, NUGGC, PARP15, RASGRP2, RGS13, SERPINA9, SHISAL2A, STAP1, TCL1A, TLR10, TNFRSF13B, TNFRSF13C, TXK, VPREB3

Column: 13062_2022_324_MOESM1_ESM.docx-2-Unnamed_0
Caption: regions that are significantly gained or lost across the 520 TCGA-COAD and READ tumors [**1**]  Additional file 1. Supplementary methods; Supplementary Table 1, 2, 5 and Supplementary figures 1,2 and 3. Descriptions of the supplementary tables and figures are embedded in the file
Genes (12): APOL1, APOL6, DDX60, IFI16, OASL, PML, RTP4, SAMD9, SAMD9L, TRIM22, TRIM5, USP18

Column: 13062_2022_Article_324.nxml--Genes
Caption: examined SNV data. As expected from the literature and according to their CIN profile [**2**]  Mutational rate of most frequently altered genes in CRC in HM, HM-like and non-HM groupAPCAMER1CTNNB1TCF7L2FBXW7ARID1ASOX9TGFBR2ACVR2ASMAD4PIK3CAPTENFAT4ERBB2ERBB3KRASNRASBRAFATMTP53LRP1BKMT2D
Genes (22): ACVR2A, AMER1, APC, ARID1A, ATM, BRAF, CTNNB1, ERBB2, ERBB3, FAT4, FBXW7, KMT2D, KRAS, LRP1B, NRAS, PIK3CA, PTEN, SMAD4, SOX9, TCF7L2, TGFBR2, TP53
